Source: Rummagene, which extracts columns of genes from supplementary tables. Genes are given as human symbols even where the study used another organism, and not in the table's order.

Genes (14): CAPRIN1, CCN1, DHX16, FXR1, PLAU, PLAUR, RPS3A, RPS7, SERPINE1, SLC25A3, TJP2, TUBA4A, VTN, YBX1
Column: oncotarget-07-44062.nxml--Gene_name
Caption: total, 258 proteins were detected with at least one unique peptide. Out of those, **1**  List of selected known and potential interactors of uPAR identified by MS analysisPLAURTJP2TUBA4AYBX1DHX16PLAUSERPINE1CYR61RPS7FXR1RPS3ACAPRIN1SLC25A3VTN

Paper: PMC5190079
